Paper: PMC4561111
Gene lists read by software from the paper's tables and supplementary files (Rummagene). Names were converted to human gene symbols, whatever the organism studied; row order is not kept.

Column: ABI2015-639367.nxml--Gene
Caption: the AlzGene database using PLINK program. The total SNP-genotype fields are 496 single SNPs. **Table 1**  The top candidate genes and the number of SNPs among each geneAPOEBIN1CLUABCA7CR1PICALMMS4A6ACD33CD2AP
Genes (9): MS4A6A BIN1 APOE CLU CD33 CR1 CD2AP ABCA7 PICALM
